Gene lists read by software from the paper's tables and supplementary files (Rummagene). Names were converted to human gene symbols, whatever the organism studied; row order is not kept.

Genes (7): FCGR3B, CD4, CD19, CD27, B3GAT1, NCAM1, PTPRC
Column: v1.xml-TABLE_2-Antibody

Genes (11): CD4, B3GAT1, CD27, NCAM1, CD19, FCGR3B, PTPRC, SELL, CD38, CD28, PECAM1
Column: v1.xml-TABLE_3-Antibody

Paper: PMC13691342
